Paper: PMC11494751
Gene lists read by software from the paper's tables and supplementary files (Rummagene). Names were converted to human gene symbols, whatever the organism studied; row order is not kept.

Column: 12891_2024_7967_MOESM1_ESM.xlsx-Magenta-gene
Genes (463): AAMDC, ABCA8, ABHD14A, ABR, ACADSB, ACAT1, ACOX2, ACTA1, ACTN2, ADAM19, ADAMTS19, ADAMTSL3, ADARB1, ADCY1, ADD3, ADSL, AGAP6, AKAP12, AKAP7, ALDH1A1, ALDH1A2, ALDOA, ALKBH7, AMACR, ANGPT1, ANTXR1, ANXA3, AOAH, APOC2, APOM, AQP4, ARHGEF15, ARHGEF4, ARHGEF6, ARK2C, ARLN, ASB12, ATF2, ATP2A1, ATP2A2, ATP2B2, AURKA, AUTS2, BDH1, BEND5, BICRAL, BIRC5, BMP6, BPGM, BTG2, C10orf71, C11orf21, C15orf61, C19orf47, C3orf18, CAB39L, CACNA1S, CACNB4, CALD1, CALML6, CAMK2G, CAPN3, CARMIL3, CARNS1, CASP2, CATSPERE, CCDC28A, CCDC69, CCDC71, CCDC80, CCHCR1, CCNG1, CCNI, CCSER2, CDCA7L, CDCP1, CDK6, CDKN1A, CDKN2C, CDNF, CEBPA, CEP85, CHCHD3, CHTF18, CIPC, CKM, CLASP1, CLEC1A, CLEC4A, CLU, CMPK2, CMTM7, CMYA5, COG5, COL1A2, COL5A1, COL6A2, COL8A2, COLGALT2, COQ10A, COQ7, COQ8A, COX6A2, COX7A1, COX7B, CPTP, CRYGC, CSRP1, CTBS, CTPS2, CTSK, CTSO, CUL2, CYTH3, DBI, DBP, DDHD2, DDR2, DEMA1, DENND3, DGLUCY, DHRS7C, DIP2C, DNAJB1, DNAJC18, DNASE1L3, DOCK8, DPF3, DPY19L2, DPYSL3, DRC4, DUSP28, DYRK1B, EBP, ECH1, EEF1G, EEIG2, EFR3B, ENO3, ENOX1, ENPP5, ENTPD5, EPS15, EPS8L1, ERCC8, F2R, FAM174B, FAM220A, FAM78A, FANCM, FAXDC2, FBLN2, FBN1, FBXO21, FBXO3, FEM1C, FGL2, FHL3, FITM1, FKBP3, FNDC1, FNDC5, FRMD3, FST, FXYD1, FYCO1, GARIN1B, GDNF, GFPT2, GINS4, GLCE, GLIPR1, GLRX5, GPR157, GPR173, GPT, GPT2, GRM7, GRPR, GSDMC, GSTM5, GYPC, HCFC1R1, HCK, HDGFL3, HIGD2A, HIPK3, HLTF, HMCN2, HOXA10, HSPB6, HTR1E, HTRA3, HYAL1, ICAM3, ICE2, IDH1, IDH2, IFT80, IGF1, IGFBP5, IKZF4, INPP5A, INSIG2, ITGA10, ITGB1BP2, JPH1, JPH2, KBTBD4, KCNA7, KCND3, KCNIP2, KIF22, KIRREL1, KLHDC3, KLHL41, KLHL7, KMT5A, KREMEN1, KRT38, KY, L1CAM, LDAF1, LDLRAD4, LIAS, LILRB4, LIN52, LMCD1, LMNTD2, LMO1, LRP1B, LRP6, LRRC20, LRRN4CL, LSP1, LTBP4, MAF, MAMDC2, MAP3K12, MAPK14, MBD5, MBNL1, MBNL2, MED14, MEX3A, MFN2, MGST3, MID1IP1, MLLT3, MLLT6, MN1, MPP7, MRO, MSRB3, MTMR3, MTUS1, MXRA8, MYH7B, MYL1, MYL3, MYL4, MYL6B, MYLK3, MYO5C, MYOG, MYOM1, MYOT, MYOZ1, N4BP2L1, NDUFB10, NEO1, NFATC1, NFIB, NINL, NIPSNAP2, NIPSNAP3B, NLRC5, NLRP3, NME4, NNT, NPTN, NR4A1, NRAP, NRG1, NRGN, NTN4, NUCKS1, OR6B1, OXA1L, OXNAD1, PAFAH1B3, PAIP2B, PAK1, PAK6, PCYOX1, PDGFD, PDK2, PDLIM2, PDP1, PEBP4, PEG3, PEX2, PFKFB4, PGAM2, PGBD4, PHKG1, PHTF2, PIK3C2B, PIP4K2B, PLA2G4D, PLCB1, PLCD3, PLCL1, PLCXD1, PLEC, PLGRKT, PLPP7, PLXNB2, PNPLA3, POGLUT3, POT1, PPDPFL, PPM1J, PPP1R2, PPP1R3B, PPP3CB, PRKCH, PRKN, PROX1, PRRG1, PSIP1, PTPRD, PYGM, PYM1, QTMAN, RAB10, RAMP2, RASL10B, RBL1, RCAN3, RDH5, REPS2, RERGL, RET, RFX7, RGS8, RHOQ, RIGI, RILP, RITA1, RNASE7, RNF168, ROGDI, RPL3L, RUBCN, RUNX1T1, S100A12, SAMD4A, SAPCD2, SCN7A, SEMA3G, SERPINH1, SETBP1, SFRP4, SGCB, SGPL1, SH3KBP1, SHISA4, SIKE1, SIRT2, SLC16A1, SLC18B1, SLC25A30, SLC25A36, SLC25A4, SLC25A40, SLC26A9, SLC29A1, SLC2A5, SLC30A9, SLC37A4, SLC41A1, SLC60A2, SLC6A12, SLC7A2, SLITRK4, SMCO1, SNTA1, SORBS1, SPDL1, SPESP1, SSPN, ST6GALNAC1, STARD8, SYDE2, TAPT1, TCEA3, TET1, TET2, TFDP1, TFRC, THAP10, TICAM2, TIMELESS, TMEM131L, TMEM245, TMEM266, TMEM38A, TMEM38B, TMT1A, TMTC4, TNNC1, TNNI1, TPM2, TPSAB1, TRIB1, TRIM2, TRIM22, TRIM69, TRIM7, TSC1, TSLIG3C, TSPAN2, UBE2D1, UBE2D4, UNC13B, UQCC5, UQCRB, UQCRC2, USP46, VDAC3, VEGFC, VIPR2, VLDLR, VWA8, WDR47, WDR93, WNK2, WNT5A, XRCC2, ZBED11, ZBTB14, ZBTB8A, ZCCHC14, ZFP64, ZFPM2, ZNF106, ZNF253, ZNF287, ZNF354C, ZNF510, ZNF513, ZNF519, ZNF653, ZNF680, ZNF681, ZNF709, ZNF711, ZNF808, ZNF85, ZNF853, ZW10, ZYG11B

Column: 12891_2024_7967_MOESM1_ESM.xlsx-Midnightblue-gene
Genes (130): AAK1, ABRA, ACOT11, ACSL6, AGL, AGMAT, AHNAK, ANGPT2, ANKRD53, ANKS1A, APBA1, APEX2, ARID5B, ARRDC2, ASPA, ATP13A1, BCHE, BEST3, C9orf78, CA3, CACNG1, CAPN6, CAV3, CBLB, CCDC80, CD2BP2, CDK5R1, CEP19, CES3, CHI3L1, CLEC3B, CMSS1, COL3A1, COL8A1, DIAPH1, DNAJB4, DNAL1, DPP3, EIF4E2, ELL2, ENDOD1, ERRFI1, ETV5, EXOSC4, EYA1, FBP2, FBXO40, FHL5, FJX1, FLRT3, FOSL2, GALNT15, GAMT, GASK1B, GLRX, GMFG, GPX3, HMOX1, HS3ST5, IL6R, INMT, KITLG, KLHL2, LMNB2, LMOD1, LUM, MAMLD1, MARK2, MBOAT1, MED28, MGST1, MT1E, MT1F, MT1G, MT1H, MT1HL1, MT1M, MT1X, MT2A, NCAPD3, NDN, NFIL3, NHEJ1, NOM1, NPY1R, OTUD1, PANX1, PHYKPL, PLA2G2A, PLCD4, POP5, PPM1K, PRAMEF12, PTGDS, PTPRJ, PVALB, RELN, RGS3, RNF150, ROBO1, RRAD, RXRG, SAA1, SCN3A, SCUBE2, SEMA5A, SERPINA3, SIRPB2, SKIC2, SLC38A3, SLC6A1, SLC7A6, SLFN5, SLPI, SSX2IP, TBC1D22B, TIMP1, TLN2, TMEM45A, TMEM52, TRADD, TRAK1, TWIST1, WDR43, YJU2, ZBED6, ZC3H12C, ZNF143, ZNF598, ZNF678

Column: 12891_2024_7967_MOESM1_ESM.xlsx-Red-gene
Genes (671): ABHD10, ABHD18, ACADM, ACTMAP, ACTR1B, ACVR2B, ADAM22, ADAM23, ADCY2, ADHFE1, ADIPOR1, ADPRHL1, ADPRM, AFF3, AIG1, AKAP1, AKAP9, AKTIP, ALDH5A1, AMER1, AMIGO2, AMN, AMPD1, ANK1, ANK2, ANKH, ANKMY2, ANKRD2, ANKRD20A1, ANKRD29, ANKRD34A, ANKRD36B, ANKRD37, ANKRD46, ANO5, ANXA2R, AOPEP, AP1S2, AP4S1, APBB1IP, APBB2, APLF, APOBEC2, ARG2, ARHGAP18, ARHGAP24, ARHGAP28, ARHGAP35, ARHGAP4, ARHGDIB, ARL10, ARMCX4, ART1, ARX, ASAH1, ASB10, ASB11, ASB15, ASB16, ASB4, ASPN, ATOH8, ATP1B4, ATP23, ATP8A1, ATP8B1, ATP8B4, ATXN1, AUH, B3GALNT2, BBS9, BCKDHB, BCL2, BCL2L10, BCL6B, BICD1, BLTP1, BMP5, BTBD6, BTN3A1, BZW2, C14orf39, CA4, CACNA1C, CACNA2D1, CAMTA1, CAPZA2, CASP9, CASQ1, CASQ2, CAV1, CAV2, CAVIN2, CBFA2T3, CCDC112, CCDC180, CCSAP, CD24, CD274, CD36, CD38, CD44, CD93, CDH13, CDH5, CDKAL1, CEP170, CEP78, CFL2, CHAC1, CHCHD6, CHEK1, CHLSN, CHRDL2, CHRNA10, CIART, CIDEC, CIROZ, CLASP2, CLCN1, CLCN5, CLYBL, CMBL, CNGA1, CNKSR2, CNNM4, CNTFR, COL15A1, COL1A1, COL5A2, COLQ, COQ3, COQ6, CPE, CPEB3, CPED1, CPM, CPQ, CPXM2, CREB5, CREBL2, CRY2, CSPG4, CSRP3, CTAGE15, CTAGE4, CTDSP2, CTHRC1, CTNNA3, CTNNBIP1, CUTC, CX3CR1, CXCL12, CYP2J2, CYP4B1, CYREN, DAB2, DAPK1, DBNDD2, DCAF6, DCHS1, DENND11, DENND1B, DENND2C, DIPK1A, DIXDC1, DLC1, DLK1, DMD, DNAJA4, DNAJB8, DNAJC19, DOCK1, DOK5, DRC11, DST, DTD1, DTNA, DTWD2, DTX4, DUS4L, DUSP10, DUSP26, DYNC2H1, DYRK2, DZIP3, E2F8, ECHDC2, ECM2, EGFLAM, EID1, EIF4E3, ELF2, ELK3, EMCN, EML1, EMP2, EN1, ENAM, ENTPD3, ENTREP1, EPB41L1, EPB41L2, EPDR1, ERFE, ESR1, ESRRG, ETNPPL, EVL, EXOC4, EXOC6, F7, FAABTP, FAM13C, FAM217B, FAM222B, FAM50B, FASN, FASTK, FAT3, FBXO4, FBXW7, FCGR3A, FCGRT, FDFT1, FGD4, FGF1, FGF13, FHL1, FHL2, FHOD3, FILIP1L, FMOD, FNDC3A, FOXN2, FOXP2, FREM2, FRMD6, FRMPD3, FRY, FSCN1, FSD2, FUCA1, FUNDC2, FXR1, FXYD3, FZD7, GAB1, GAL, GAS2, GATM, GCAT, GCNT4, GLCCI1, GLIPR2, GLP1R, GNAS, GNB4, GPR153, GPR35, GRIP2, GRK5, GSTM1, GSTM2, GUCY1A1, GUCY1A2, GUF1, GYS1, HADH, HDAC11, HDAC5, HEG1, HIPK4, HJV, HMCN1, HMGCL, HOMER2, HOPX, HOXA3, HOXB9, HSDL2, HSPA1L, HSPB2, HSPB3, HTATSF1, ICA1L, IFI44L, IFI6, IFIT1, IFNAR2, IGDCC4, IL15, IL17D, IRF2BP2, IRS1, ITGA1, ITGB6, ITGBL1, ITIH4, ITIH5, JAK2, JAM2, JCAD, JUND, KBTBD12, KBTBD3, KCNE3, KCNJ3, KCNN2, KCNS3, KDM5D, KIAA1191, KIF13A, KLF12, KLHDC1, KLHL27, KLHL31, KPNA5, LAMA4, LAPTM4B, LCOR, LDB3, LDLRAD3, LGALSL, LGR5, LIMA1, LIMCH1, LMOD2, LMOD3, LONRF2, LRRC2, LRRC39, LRRC8A, LRRFIP1, LRRIQ1, LRRN3, LSMEM1, LYPLAL1, MAMSTR, MAN1C1, MAN2A1, MAPRE2, MARCKS, MAX, MBP, MCC, MCM2, MCM8, MDFIC, MDH1, MEF2C, MEOX1, MEOX2, MET, MFGE8, MGLL, MGST2, MIA2, MICU3, MILR1, MIOS, MLF1, MMD2, MPPED2, MRAP2, MTF2, MTHFR, MTLN, MUSTN1, MX1, MXRA5, MYADM, MYADML2, MYBPC1, MYBPC2, MYH2, MYL12A, MYLIP, MYO5B, MYOM2, MYOZ2, MYOZ3, N4BP2L2, NAA60, NAV1, NBEA, NCALD, NDUFC1, NEB, NEDD1, NEK10, NETO2, NEURL1, NEURL2, NFAT5, NID2, NKAIN1, NOSIP, NPHP1, NPTXR, NR1D2, NR3C2, NREP, NRP1, NT5C2, NUDT12, NUDT17, NUDT3, NUDT6, NUSAP1, NXPE1, OAZ2, OLFML3, OR51E1, OSBPL1A, OSBPL7, OSGEPL1, P2RY14, PABIR1, PABPC1L2A, PAQR9, PARM1, PATJ, PCGF2, PDE4DIP, PDE5A, PDGFRL, PDIK1L, PDLIM3, PDPN, PDZRN3, PEAK1, PEG10, PER3, PEX7, PFDN1, PFKFB1, PGM5, PGPEP1, PGRMC2, PHETA1, PHYH, PKDCC, PKIA, PKM, PLAAT1, PLAGL1, PLAGL2, PLCB4, PLEKHA1, PLGLB2, PLN, PLPP1, PLS3, PLXDC1, PLXNC1, PNPLA4, POFUT3, POGLUT2, POLB, POLR2I, POP1, POPDC3, PPP1R12B, PPP1R16A, PPP1R3A, PPP1R3D, PPP2R2B, PPP2R3A, PRAG1, PRDM5, PRDX3, PRICKLE1, PRKAA2, PRKCQ, PRKG1, PROM1, PRPS2, PRR16, PRSS23, PSTPIP2, PTER, PTGER4, PTP4A1, PTP4A3, PTPN3, PTPN4, PTPRB, PTPRF, PUDP, RAB33B, RAB4A, RAB9B, RASAL2, RASGRP3, RASL12, RASSF3, RAVER2, RBFOX2, RBM24, RCAN2, RCSD1, REEP1, RHOBTB1, RHOJ, RNF115, RNF144A, RNF144B, RNF180, RNF34, RPS4Y1, RPS6KA2, RRBP1, RSAD2, RSPO3, RTN4, SAMD13, SAMD9L, SBK1, SCN2B, SCN4B, SCP2, SDC2, SDC3, SDHAF4, SEC14L5, SELENOW, SEMA3C, SEMA6C, SEMA6D, SERPINE2, SERTAD4, SESN1, SF1, SGCD, SGCE, SGCG, SGSM2, SH3BGR, SH3BGRL, SH3D19, SH3YL1, SIX1, SLC12A2, SLC12A6, SLC1A7, SLC20A2, SLC24A3, SLC25A11, SLC25A12, SLC25A27, SLC2A4RG, SLC39A5, SLC40A1, SLIT1, SLMAP, SLN, SMARCA1, SMARCA2, SMIM19, SMIM30, SMOC2, SMPX, SMTN, SMTNL1, SMYD1, SNAI3, SOAT1, SOWAHC, SP4, SPATA16, SPATS2L, SPX, SSTR5, ST3GAL6, ST8SIA4, STBD1, STEAP1B, STIM2, STIMATE, STRADB, STX7, SULF1, SUN1, SUOX, SYCE3, SYNE1, SYNJ2, SYNM, SYNPO2L, SYT6, TAF1C, TAL2, TAPBPL, TBC1D4, TBC1D9, TBCB, TCAIM, TCF7, TCIM, TEAD1, TEF, TENT5A, TENT5C, TESK2, TET3, TFDP2, TGFB2, THAP8, THSD4, TLE1, TLX2, TM6SF1, TMEM131, TMEM132B, TMEM158, TMEM182, TMOD4, TMPRSS6, TNFAIP3, TNIK, TNK2, TNKS2, TNNC2, TNNI2, TOB1, TPD52, TPI1, TPM1, TPM4, TRDN, TRIL, TRIM40, TRPS1, TSPYL1, TTC3, TTLL11, TTN, TUBA1A, TXLNB, TYRP1, UBE2E3, UBE2G1, USH1C, USP2, USP9Y, UTY, VANGL2, VGLL2, VPS8, WIPF3, WWOX, XAF1, XPO4, ZBTB7B, ZC3H6, ZCWPW2, ZFHX2, ZMYM4, ZNF138, ZNF22, ZNF273, ZNF436, ZNF618, ZNF704, ZNF784, ZNF843, ZNF92, ZNRF1, ZWINT, ZXDA

Column: 12891_2024_7967_MOESM2_ESM.xlsx-Sheet1-gene
Genes (15): BYSL, CHAC1, EBNA1BP2, FBP2, FEM1B, GNL2, GPX3, HEATR1, KLHDC3, NIFK, PES1, PFKP, TBL3, WDR43, WDR75
